Source: Rummagene, which extracts columns of genes from supplementary tables. Genes are given as human symbols even where the study used another organism, and not in the table's order.

Genes (6): CD86, CD14, CD80, CCR7, CD209, CD36
Column: biomedicines-09-01753.nxml--Human_Antigen
Caption: were significantly upregulated in JPC-M1 and OBJPC-M1 groups. The detailed data are shown in **Table 5**  The pixel density ratio of cytokines/chemokines in M1 macrophages supernatants in the coculture systemIL-6CCL2CXCL1G-CSFCCL5

Paper: PMC8698728
